Paper: PMC13652361
Gene lists read by software from the paper's tables and supplementary files (Rummagene). Names were converted to human gene symbols, whatever the organism studied; row order is not kept.

Column: v1.xml-Table_3-Gene
Genes (15): ADAMTS2 ANKRD22 C1QB C1QC CD177 DUSP13A HP HPD IFI27 OLAH OTOF PRTN3 SERPING1 SIGLEC14 TMT1B
